Gene lists read by software from the paper's tables and supplementary files (Rummagene). Names were converted to human gene symbols, whatever the organism studied; row order is not kept.

Genes (49): ACADVL CNTNAP2 FPR3 SSBP2 ZCCHC14 TSPAN13 JAM3 PLA2G15 VTI1B RTN1 AHSP LYPD2 KLRB1 MCCC1 SLC7A5 LRRC14 REPS2 VPREB3 LRRC26 HLA-DMB ISCU FHOD1 TNFAIP6 ABCA1 ALAS2 NUDT18 RADX HSPA14 IL18R1 C1orf162 TNFSF13B HBM TSLIG2 RRAS ABCG1 H2AJ PRR11 TOMM20 DUSP2 CA1 CCDC50 PMP22 F13A1 ZNF573 UBE2G1 ACADM THAP6 CLEC10A TNFRSF21
Column: 109_2023_2362_MOESM2_ESM.xlsx-Supplemental_Table_2-Top-Hit_Mapped_Gene
Caption: Please see Supplemental Table **S1**  Supplementary file2 (XLSX 2145 KB)

Genes (52): KCNJ2 IRF4 APOBR UCP1 WWOX IRS1 HSD17B12 FANCL MTCH2 FOXO3 IRX5 CREB1 IRX3 TMEM18 ARID5B GSTCD BMP6 TCF7L2 KSR2 TLCD3B ASB4 SIM1 BDNF PPM1K CELF1 MC4R PRDM11 PFKP SH2B1 LEP KCTD15 NPC1 MAF PRDM16 ADCY3 PTER LEPR SEC16B PTBP2 OLFM4 EFEMP1 PTCH1 PBRM1 RPTOR MAP2K5 POMC MAPK3 GNPDA2 QPCTL PCSK1 NTRK2 FTO
Column: 109_2023_2362_MOESM2_ESM.xlsx-Supplemental_Table_3-Obesity-associated_genes
Caption: Please see Supplemental Table **S1**  Supplementary file2 (XLSX 2145 KB)

Genes (35): IFI6 PACSIN1 AHSP PCK2 SYTL3 SH3GLB1 TNFRSF21 B4GALT5 RFX2 CEBPD F13A1 MYLIP CD302 FAM20C CLEC10A USP9Y RAC1 MBNL2 GARRE1 ACADVL CYP4F22 ITM2C JAM3 SAMD14 CD86 MCCC1 ABCG1 ABCA1 TNFSF13B LDLR CA1 CACNA2D3 HLA-DMB ALAS2 KYNU
Column: 109_2023_2362_MOESM2_ESM.xlsx-Supplemental_Table_6-Strongest_Mediation_Genes
Caption: Please see Supplemental Table **S1**  Supplementary file2 (XLSX 2145 KB)

Genes (25): GNPDA2 PRDM11 NPC1 CREB1 ARID5B FTO FANCL PTBP2 PTER TMEM18 WWOX BMP6 PTCH1 PPM1K HSD17B12 MAF PFKP IRS1 LEPR CELF1 IRX3 MAPK3 MAP2K5 APOBR IRF4
Column: 109_2023_2362_MOESM2_ESM.xlsx-Supplemental_Table_8-Gene
Caption: Please see Supplemental Table **S1**  Supplementary file2 (XLSX 2145 KB)

Paper: PMC10560167
